Gene lists read by software from the paper's tables and supplementary files (Rummagene). Names were converted to human gene symbols, whatever the organism studied; row order is not kept.

Genes (8): ATF3 EGR1 FOSB GAPDH GPR183 NR4A1 NR4A3 ZFP36
Column: 12885_2024_Article_12555.nxml-Table_1-Gene

Paper: PMC11256429
